Paper: PMC6435843
Source: Rummagene, which extracts columns of genes from supplementary tables. Genes are given as human symbols even where the study used another organism, and not in the table's order.

Column: fgene-10-00211.nxml--Gene
Caption: top 10 hyper RNA edited genes from TCGA and GTEx data are displayed in **Table 2**  Hyper RNA editing genesGTF2IP23IPO5P1LINGO3HTR1FGS1-124K5.11C19orf71LINC00354THRILAMZ2HNRNPA1L2TLCD2SPNCYCSPDDC1NDUFB1COQ4MRI1FAM98CKAT8CCDC84
Genes (15): TEKTIP1, GATD1, LINGO3, TLCD2, HNRNPA1L2, COQ4, TSLIG3C, MRI1, NDUFB1, KAT8, CYCS, SPN, CENATAC, AMZ2, HTR1F
